Paper: PMC10307990
Gene lists read by software from the paper's tables and supplementary files (Rummagene). Names were converted to human gene symbols, whatever the organism studied; row order is not kept.

Column: CTM2-13-e1311-s001.docx-1-Gene; CTM2-13-e1311-s001.docx-2-Gene
Caption: patient data. 3 Survival prognoses showed significant disparity among risk groups (Figures 1B and **S1**)  Supporting Information  Click here for additional data file
Genes (22): SCD, ACOX3, ACOX1, ACAA1, ELOVL5, HACD2, FADS1, FADS2, PECR, ACOT1, BAAT, ELOVL6, ACOT7, YOD1, ACOT4, ACOT2, HSD17B12, HADHA, HACD1, SCD5, TECR, ELOVL2

Column: CTM2-13-e1311-s001.docx-4-Gene
Caption: patient data. 3 Survival prognoses showed significant disparity among risk groups (Figures 1B and **S1**)  Supporting Information  Click here for additional data file
Genes (17): MTHFD1, DHFR, SHMT2, SLC19A1, FOLR2, ALDH1L1, MTHFS, FPGS, SLC25A32, MTHFR, MTHFD1L, MTHFD2L, MTHFD2, DHFR2, SLC46A1, SHMT1, ALDH1L2
